Paper: PMC9018882
Source: Rummagene, which extracts columns of genes from supplementary tables. Genes are given as human symbols even where the study used another organism, and not in the table's order.

Column: 41467_2022_29639_MOESM4_ESM.xlsx-Metabolic_predictors_of_OS-AML-Genes
Caption: different subtypes of AML, whereby FLT3wt AMLs, with high expression of Pyruvate Dehydrogenase Kinase **1**  Supplementary Data 1
Genes (45): ACO1, ACO2, ALDOA, ALDOC, CS, ENO1, ENO2, FH, GAPDH, GLS, GLUL, GPI, HK1, HK2, IDH1, IDH2, LDHA, LDHB, MDH1, MDH2, OGDH, PDK1, PDK2, PDK3, PDK4, PDP1, PDP2, PFKL, PFKM, PFKP, PGAM1, PGAM2, PGK1, PKM, SDHA, SDHB, SDHC, SLC16A1, SLC16A3, SLC1A5, SLC2A1, SLC2A3, SUCLG1, SUCLG2, TPI1
